Paper: PMC2692854
Gene lists read by software from the paper's tables and supplementary files (Rummagene). Names were converted to human gene symbols, whatever the organism studied; row order is not kept.

Column: 1471-2180-9-107.nxml--Genes
Caption: by activation of mitochondrial apoptosis signaling, as well as Fas signaling, TNFR signaling and IL-**1**  Apoptotic markers included in the qPCR-Array shown in Fig. 1LTATNFNFKB1TRADDBIDCASP9CASP3BAXBCL2FADDRELAENDO-GCHUKCASP8FASLGDFFB
Genes (15): BAX, CASP8, CHUK, FADD, CASP9, CASP3, NFKB1, TRADD, BID, TNF, FASLG, LTA, BCL2, RELA, DFFB
